Paper: PMC13632529
Gene lists read by software from the paper's tables and supplementary files (Rummagene). Names were converted to human gene symbols, whatever the organism studied; row order is not kept.

Column: mmc1.pdf-9-Isolate_ID
Genes (6): KRT38 KRT16 KRT14 KRT18 KRT17 KRT15
